Source: Rummagene, which extracts columns of genes from supplementary tables. Genes are given as human symbols even where the study used another organism, and not in the table's order.

Genes (43): ACAP1 AMIGO2 APOL2 AURKB BIRC5 BUB1 BUB1B CACNA1I CCNB1 CCNB2 CDC25C CDCA8 CDK1 CRYAB DLG4 DLGAP5 ELAVL3 FBLN2 FRY GMNN GPX3 GRIN1 IL1R1 KIF11 KIF15 LTK MCM10 MYL10 MYOF NACC2 OLFML2A PIMREG PSD PTAFR RANBP1 SFTPC SLC6A2 SPAG5 SQOR TNFRSF13B TPX2 TRIM28 ZNF646
Column: 12885_2021_Article_8034.nxml--Gene_Symbol
Caption: test showed that the difference in survival time between the two groups corresponding to **6**  ROC curve value of 6 hub genesELAVL3MYL10DLG4PTAFRCES1P1CACNA1I

Genes (5): CACNA1I DLG4 ELAVL3 MYL10 PTAFR
Column: 12885_2021_Article_8034.nxml--Gene_symbol
Caption: test showed that the difference in survival time between the two groups corresponding to **6**  ROC curve value of 6 hub genesELAVL3MYL10DLG4PTAFRCES1P1CACNA1I

Paper: PMC7992941
